Paper: PMC9837835
Source: Rummagene, which extracts columns of genes from supplementary tables. Genes are given as human symbols even where the study used another organism, and not in the table's order.

Column: 20220430_rs356182_supplemental_figures_ddac161.docx-1-GENE
Caption: In situ analyses of the TF binding-motifs at the rs356182 region using HaploReg (**Supplementary Material, Table S1**)  Click here for additional data file
Genes (10): FOXO3 FOXO4 FOXA1 FOXF2 FOXA2 FOXD1 FOXO1 FOXP2 FOXC1 FOXA3
